Paper: PMC9718398 (part 8 of 9)
Gene lists read by software from the paper's tables and supplementary files (Rummagene). Names were converted to human gene symbols, whatever the organism studied; row order is not kept.

Column: pgen.1010495.s018.xlsx-RAD51_foci_Herr_et_al-Gene_Symbol
Caption: RNA-linked factors that have been shown to alter IR-induced RAD51 focus formation (S4E Fig, **S13**)  Characterization of the preys identified in cluster 1 from the BioID performed under HU treatment.(XLSX)  Click here for additional data file
Genes (37): AP2M1, APEX1, BBX, BLM, BRCA1, CHERP, CHTF18, CIRBP, CKAP2, CNOT3, CTRL, DDX11, DR1, EDC3, FLII, GIGYF2, JUN, LIG1, MAP2K7, NASP, NF2, NPC1, NR2C2, PDS5A, RAD18, RAD51B, RAD51C, RAD51D, RHOA, RNASEH2B, RRM1, SMAD4, SUZ12, TRIM33, UBE2M, UFC1, XRCC2

Column: pgen.1010495.s008.xlsx-PARPi_Screens_Zimmermann_et_al-Gene
Caption: and transcriptional regulation by TP53 (p-value = 1.53x10-3) as top enriched pathways (Fig 2B, **S3 Table**)  Characterization of the common proximal interactors of the BCDX2 complex(XLSX)  Click here for additional data file
Genes (102): ACTR2, AFF4, ANXA1, ARID3A, BCL11A, BCORL1, BRCA2, BUD31, C1orf35, CASP14, CAT, CDK13, CDK9, CDSN, CENPC, CHAF1A, CHCHD2, CHEK1, CHGB, CHMP4B, COXFA4, CSTF2, DERL1, DERL2, DOLPP1, DSC3, ECD, EHMT1, EIF6, EP400, ERH, EXOSC2, FABP5, FOXC1, FOXK2, FUBP1, H1-3, H2AX, HMGA1, INA, IRAK1, KPRP, LAMA2, LGALS7B, LSM4, LYAR, MAT2A, MECP2, MEPCE, MLH1, MPV17, MRPL47, MTO1, MTPAP, NCOA5, NCOA6, NOM1, PAXIP1, PDCD4, PGAM1, PHF2, PIGU, PKP1, PKP2, PLK1, POLA1, PPIL2, PTMA, RAB6A, RAD51B, RAD51C, RAD51D, RBM11, RBM7, RCL1, RRBP1, RRP15, SBNO1, SBSN, SERPINB12, SETD1A, SKIC8, SKP1, SPC24, SRSF9, SSR3, TAF6L, TELO2, TGM3, TMEM263, TPI1, TPM3, TSHZ3, WDR33, XRCC2, YBX3, YEATS2, ZFC3H1, ZFP91, ZNF146, ZNF512, ZNF512B

Column: pgen.1010495.s008.xlsx-Chemoscreens_Olivieiri_et_al-Gene
Genes (11): BRCA2, BUD31, CHEK1, CSTF2, MECP2, PPIL2, RAD51B, RAD51C, RAD51D, XRCC2, ZNF512B

Column: pgen.1010495.s008.xlsx-RAD51_foci_Herr_et_al-Gene_Symbol
Genes (103): ACTR2, AFF4, ANXA1, ARID3A, BCL11A, BCORL1, BRCA2, BUD31, C1orf35, CASP14, CAT, CDK13, CDK9, CDSN, CENPC, CHAF1A, CHCHD2, CHEK1, CHGB, CHMP4B, COXFA4, CSTF2, CTRL, DERL1, DERL2, DOLPP1, DSC3, ECD, EHMT1, EIF6, EP400, ERH, EXOSC2, FABP5, FOXC1, FOXK2, FUBP1, H1-3, H2AX, HMGA1, INA, IRAK1, KPRP, LAMA2, LGALS7B, LSM4, LYAR, MAT2A, MECP2, MEPCE, MLH1, MPV17, MRPL47, MTO1, MTPAP, NCOA5, NCOA6, NOM1, PAXIP1, PDCD4, PGAM1, PHF2, PIGU, PKP1, PKP2, PLK1, POLA1, PPIL2, PTMA, RAB6A, RAD51B, RAD51C, RAD51D, RBM11, RBM7, RCL1, RRBP1, RRP15, SBNO1, SBSN, SERPINB12, SETD1A, SKIC8, SKP1, SPC24, SRSF9, SSR3, TAF6L, TELO2, TGM3, TMEM263, TPI1, TPM3, TSHZ3, WDR33, XRCC2, YBX3, YEATS2, ZFC3H1, ZFP91, ZNF146, ZNF512, ZNF512B

Column: pgen.1010495.s013.xlsx-Essential_CRISPR_screen-Gene_name
Caption: of 305 common preys decreased RPE1-hTERT proliferation in vitro (Norm Z-score <-1.5; Fig 3E, **S8**)  CRISPR essential screen performed in RPE1-hTERT cells.(XLSX)  Click here for additional data file
Genes (946): AASS, ABCB10, ABCB7, ABCD3, ABCF1, ABCF2, ACACA, ACACB, ACADSB, ACIN1, ACOT7, ACOT9, ACSL3, ACTN4, ACTR1A, ADAR, ADD1, ADNP, ADRM1, AFDN, AGPAT1, AHCTF1, AHNAK, AHSA1, AIFM1, AIMP1, AIMP2, AKAP8L, ALDH18A1, ALDOA, ALYREF, ANAPC1, ANAPC4, ANAPC7, ANP32E, ANXA2, AP2M1, AP3B1, AP3D1, AP3M1, AP3S1, API5, ARCN1, ARF1, ARF4, ARF5, ARF6, ARG1, ARHGEF2, ARID1A, ARID3B, ARL1, ARL6IP4, ASCC3, ATAD1, ATAD3A, ATP1A1, ATP2A2, ATP2B1, ATP5F1C, ATP5MF-PTCD1, ATP5MG, ATP6V1H, ATRX, ATXN10, AURKB, BAG2, BAZ1A, BAZ1B, BAZ2A, BCCIP, BCLAF1, BCOR, BEX3, BLM, BLVRA, BMS1, BOD1L1, BOP1, BPTF, BRCA2, BRD2, BRD4, BRIX1, BTAF1, BUB3, C11orf58, C17orf75, C1QBP, C6orf120, CAD, CAMK2D, CAND1, CANX, CBX1, CBX3, CBX5, CCAR1, CCAR2, CCNT1, CCT2, CCT3, CCT4, CCT5, CCT6A, CCT7, CCT8, CDC23, CDC5L, CDC73, CDCA2, CDK1, CDK11A, CDK12, CDK2, CDKN2AIP, CEBPZ, CENPV, CEP170, CHAF1B, CHAMP1, CHD1, CHD3, CHD4, CHD7, CHD8, CHERP, CHTF18, CIAPIN1, CIC, CKAP5, CLINT1, CLPTM1L, CMAS, CNIH4, CNN3, CNOT1, COIL, COPA, COPB1, COPG1, COPG2, COPS4, COQ8A, CORO1B, COX17, CPNE1, CPSF1, CPSF2, CPSF3, CPSF6, CPSF7, CRK, CRKL, CRNKL1, CSE1L, CSNK2A1, CSNK2A2, CSNK2B, CTBP2, CTPS1, CTR9, CTTN, CUL1, CUL4B, CUX1, CWC15, CWC22, CYFIP1, DCLK1, DCTN1, DCXR, DDOST, DDX1, DDX10, DDX18, DDX19A, DDX20, DDX21, DDX23, DDX24, DDX27, DDX39A, DDX39B, DDX3X, DDX42, DDX46, DDX47, DDX50, DDX52, DDX54, DDX56, DHCR7, DHX16, DHX29, DHX30, DHX38, DHX40, DIAPH1, DIDO1, DIMT1, DIS3, DKC1, DLAT, DLD, DNAJA3, DNAJC10, DNAJC11, DNM1L, DNM2, DNMT1, DNTTIP2, DPM1, DPY30, DRG1, DSC1, DSG1, DSP, DUT, DVL2, DYNC1H1, DYNC1LI1, DYNLL1, DYNLRB1, E2F6, ECH1, ECPAS, EDC4, EEF1A2, EEF2, EFTUD2, EIF2B3, EIF2S2, EIF2S3, EIF3A, EIF3B, EIF3C, EIF3D, EIF3E, EIF3F, EIF3G, EIF3I, EIF3L, EIF3M, EIF4A1, EIF4A3, EIF4G1, EIF5, EIF5A, ELAVL1, ELOA, ELOC, EMD, EMSY, ENO1, EPB41, EPB41L2, EPB41L3, EPPK1, EPRS1, ERLIN2, ESF1, ESYT1, ESYT2, ETF1, ETFA, EXOC4, EXOSC10, FAF2, FAM120A, FANCI, FAR1, FARSA, FASN, FBL, FEN1, FIP1L1, FLOT1, FTSJ3, FUBP3, FUS, G3BP1, GANAB, GAPDH, GART, GATAD2A, GATAD2B, GCLM, GCN1, GEMIN4, GEMIN5, GFPT1, GIGYF2, GLUD1, GLYR1, GNAS, GNL2, GNL3, GPATCH1, GRSF1, GRWD1, GSE1, GSK3A, GTF2A1, GTF2E2, GTF2F2, GTF2I, GTF3C1, GTF3C3, GTF3C4, GTF3C5, GTPBP1, GTPBP4, H2AC19, H2BC26, H3C7, H4C11, HACD3, HACL2, HAT1, HCFC1, HDAC1, HDAC2, HDGFL2, HDLBP, HEATR1, HELLS, HLCS, HMGB1, HMGN2, HMGXB4, HNRNPDL, HNRNPF, HNRNPH3, HNRNPUL1, HNRNPUL2, HP1BP3, HSD17B10, HSD17B12, HSDL2, HSP90B1, HSPA4, HSPB1, HTATSF1, HUWE1, HYOU1, IARS1, IDH3B, IGF2BP2, IGF2BP3, IK, IMMT, INTS3, INTS7, IPO11, IPO4, IPO5, IPO7, IPO9, IQGAP1, IRS4, ITPR3, JMJD1C, JPT2, JUP, KAT7, KDM1A, KDM3B, KHDRBS1, KHSRP, KIF22, KIF23, KIF2A, KIF4A, KIF5B, KIFBP, KIFC1, KMT2A, KMT2B, KNOP1, KPNA1, KPNA2, KPNA3, KPNA6, KPNB1, KRI1, LARP1, LARS1, LAS1L, LBR, LDHA, LDHB, LEMD3, LENG8, LEO1, LIG3, LIMA1, LMNA, LMNB1, LMNB2, LONP1, LPCAT1, LRRC40, LRRC41, LRWD1, LSM12, LUC7L2, LUC7L3, LYZ, MACROH2A1, MAGED2, MAK16, MAP1B, MAP2K2, MAP2K3, MAP4, MAP4K4, MAPRE2, MASTL, MATR3, MBD3, MCCC1, MCCC2, MCM2, MCM3, MCM4, MCM5, MCM6, MCM7, MDC1, MDN1, MED1, MFAP1, MGA, MKI67, MLF2, MMS19, MON2, MORC3, MPC2, MPHOSPH10, MRE11, MRPS35, MRTO4, MSH2, MSH3, MSH6, MTA1, MTA2, MTHFD1, MTHFD1L, MTREX, MYBBP1A, MYO1B, MYO1D, MYO6, NACA, NACC1, NAMPT, NAP1L1, NASP, NAT10, NBN, NCAPH, NCBP1, NCLN, NCOR1, NDUFA10, NDUFA9, NDUFS1, NELFB, NELFE, NFIA, NIFK, NKRF, NMD3, NOC2L, NOC3L, NOC4L, NOL6, NOL9, NOLC1, NOP2, NOP56, NOP58, NPEPPS, NPM3, NSD1, NSD3, NSUN2, NT5DC2, NUBP2, NUCKS1, NUDC, NUDT21, NUFIP2, NUMA1, NUP107, NUP133, NUP153, NUP155, NUP160, NUP188, NUP205, NUP214, NUP50, NUP85, NUP93, NUP98, NVL, NXF1, OGA, OGT, OPA1, ORC2, OSBPL8, P4HA1, PA2G4, PAF1, PAICS, PAPOLA, PAXBP1, PC, PCBP1, PCBP2, PCCA, PCCB, PCID2, PCMT1, PCNA, PCNP, PDCD11, PDCD5, PDCD6, PDCD6IP, PDIA6, PDS5A, PDS5B, PES1, PFKL, PFKP, PGAM5, PHB1, PHB2, PHF6, PHF8, PHGDH, PHIP, PKM, PKN2, PLEC, PNISR, PNN, PNO1, POGZ, POLD1, POLDIP3, POLR1A, POLR1C, POLR2A, POLR2B, POLR2E, PPA1, PPAN-P2RY11, PPIA, PPIH, PPIL1, PPM1F, PPP1CA, PPP1CC, PPP1R10, PPP2R2A, PPP4C, PPP4R3A, PRDX2, PRDX3, PRDX6, PRKAG1, PRKDC, PRMT1, PRP4K, PRPF19, PRPF3, PRPF38A, PRPF4, PRPF40A, PRPF6, PRPS2, PSIP1, PSMA2, PSMC1, PSMC2, PSMC3, PSMC4, PSMC5, PSMC6, PSMD14, PSMD2, PSMD3, PSMD4, PSMD6, PSME3, PSPC1, PTBP1, PTGR3, PUF60, PURA, PWP2, PYGB, PYGL, RAB1B, RAB21, RAB5C, RACGAP1, RACK1, RAD21, RAD50, RAD51B, RAD51C, RAD51D, RAI1, RALY, RAN, RANBP1, RANBP2, RANBP3, RANGAP1, RARS1, RAVER1, RB1, RBBP4, RBBP6, RBBP7, RBFOX2, RBM14, RBM15, RBM17, RBM25, RBM26, RBM27, RBM28, RBM33, RBM34, RBM39, RBMX, RCC2, RFC1, RFC2, RFC3, RFX1, RHEB, RIF1, RNF2, RNPS1, RO60, RPA1, RPA3, RPF2, RPL14, RPL18A, RPL22, RPL24, RPL26, RPL27A, RPL28, RPL29, RPL32, RPL34, RPL35A, RPL36A, RPL36AL, RPL37, RPL37A, RPL7L1, RPN1, RPN2, RPRD1B, RPRD2, RPS12, RPS13, RPS15, RPS23, RPS24, RPS27, RPS27A, RPS27L, RPS7, RPSA, RPTOR, RRP12, RRP1B, RRS1, RSL1D1, RTCB, RTF1, RTN4, RTRAF, RUVBL1, SAE1, SAFB, SALL2, SAMHD1, SAP18, SAP30BP, SART1, SART3, SCFD1, SCML2, SEC16A, SEC24C, SEC61A1, SEC63, SEMA3G, SENP3, SERBP1, SERPINH1, SET, SF1, SF3A1, SF3A2, SF3A3, SF3B2, SF3B4, SF3B5, SF3B6, SFXN1, SIN3A, SIN3B, SKIC2, SLC16A1, SLC1A5, SLC25A1, SLC25A10, SLC25A11, SLC25A13, SLC25A22, SLC25A3, SLC25A4, SLU7, SMARCA1, SMARCA4, SMARCA5, SMARCB1, SMARCC2, SMARCD2, SMARCE1, SMC1A, SMC2, SMC3, SMC4, SMCHD1, SMN2, SND1, SNRNP200, SNRNP40, SNRPA, SNRPA1, SNRPB2, SNRPF, SNRPG, SNU13, SNW1, SNX2, SON, SPEN, SREK1, SRP14, SRP68, SRP9, SRPK1, SRPRA, SRPRB, SRRM1, SRRM2, SRRT, SRSF1, SRSF10, SRSF11, SRSF2, SRSF3, SRSF4, SRSF6, SRSF7, SSB, SSR4, SSRP1, STAG2, STAT1, STAT3, STAU1, STEEP1, STMN1, STOML2, STRAP, STT3A, SUB1, SUCLA2, SUDS3, SUGP1, SUGP2, SULT1A1, SUPT16H, SUPT5H, SUPT6H, SURF4, TAF15, TAGLN2, TARDBP, TASOR, TBL3, TCERG1, TCF20, TCOF1, TCP1, TECR, TEX10, TFAP2A, TFIP11, THOC2, TIMM23B, TIMM44, TIMM50, TIPRL, TK1, TKT, TLE3, TLN1, TMED10, TMEM165, TMEM33, TMPO, TMTC3, TNPO3, TOE1, TOMM22, TOP1, TOP2A, TOP2B, TOR1AIP2, TOX4, TP53, TP53BP1, TPR, TPX2, TRA2A, TRA2B, TRAP1, TRIM25, TRIM33, TRIP12, TRIP13, TRIR, TRMT10C, TRMT1L, TSFM, TTI1, TUBG1, TUBGCP2, TUFM, TXNL1, U2AF1, U2AF2, U2SURP, UBE2N, UBE2O, UBLCP1, UBR4, UBR5, UNC45A, UQCRC2, UQCRFS1, USP48, USP7, USP9X, UTP14A, UTP15, UTP18, UTP20, UTP4, UTP6, VARS1, VCP, VCPIP1, VDAC1, VDAC2, VDAC3, VIRMA, VMP1, VPS52, VRK1, WAPL, WARS1, WBP11, WDHD1, WDR12, WDR18, WDR3, WDR36, WDR43, WDR70, WDR82, WIZ, WRNIP1, XAB2, XDH, XIAP, XPO1, XPO5, XPOT, XRCC2, XRCC3, XRN2, YARS1, YBX1, YLPM1, YTHDC2, YTHDF1, YWHAB, YWHAE, YWHAZ, YY1, ZBTB33, ZBTB9, ZC3H11A, ZC3H14, ZC3H18, ZC3H4, ZC3HAV1, ZC3HC1, ZDBF2, ZFR, ZHX3, ZMYM2, ZMYM4, ZMYND8, ZNF280C, ZNF281, ZNF318, ZNF326, ZNF384, ZNF451, ZNF609, ZNF622, ZNF638, ZNF687, ZRANB2

Column: pgen.1010495.s007.xlsx-Distribution_Preys-RAD51C_and_RAD51D_and_XRCC3
Caption: and focused our attention on 97 common preys of the BCDX2 complex (S2A Fig, **S2 Table**)  Distribution of the overlap performed between the different BioIDs of the RAD51 paralogs.(XLSX)  Click here for additional data file
Genes (16): BBX, EXOSC3, EXOSC8, KDM2B, KNL1, NFRKB, PARN, RPA2, RSF1, SGO2, SMNDC1, TFDP1, UIMC1, UTP3, WAC, XPC

Column: pgen.1010495.s007.xlsx-Distribution_Preys-RAD51D_and_XRCC3
Genes (16): ARHGEF3, BCL2L2-PABPN1, BCL9L, COPS5, FOXK1, FTO, KBTBD7, NEDD8-MDP1, NUB1, OBSCN, PIAS1, PYCR3, SATB2, SPAG9, TTC27, WIPI2

Column: pgen.1010495.s007.xlsx-Distribution_Preys-RAD51C_and_RAD51D_and_XRCC2_and_XRCC3
Genes (73): AAAS, ACSL4, AQR, ASS1, ATAD2, CDK5, CFAP20, CIZ1, CLK3, CLN6, CMTR1, CPVL, CTSB, DAD1, DDX41, DDX55, DNMT3A, ELP1, ERCC4, ESRRA, GAK, H2AC8, HM13, KIF1A, LTN1, LYPLA2, MED24, MORC2, MOV10, MPHOSPH8, MRPS21, MRPS27, MRPS5, MYBL2, NCAPG, NDUFA6, NFIC, NIPBL, NOL10, NOL11, NOP14, PBRM1, PIGS, PLRG1, PML, POLD3, POLR2C, POLRMT, POP1, PRIM1, PSMA7, PUS7, RAB5A, RABL6, RAE1, RBM5, RREB1, RTCA, SCAF1, SCAF4, SEC24A, SUN1, SUZ12, SYMPK, TM9SF3, TRIM24, TTC28, VPS51, WDR75, YARS2, YTHDC1, ZNF516, ZNF536

Column: pgen.1010495.s007.xlsx-Distribution_Preys-RAD51D_and_XRCC2_and_XRCC3
Genes (11): ARPIN-AP3S2, ASH2L, ELP4, GNL1, HTT, MYO19, POLD2, RPS10-NUDT3, TMED5, TRIO, TRMT5

Column: pgen.1010495.s007.xlsx-Distribution_Preys-RAD51D_and_XRCC2
Genes (16): ABCA13, ANLN, BUD13, CARS2, CPSF4, DHPS, DHX33, DOT1L, FLYWCH2, KIF18B, MED12, NCCRP1, NUSAP1, PIAS2, SEMA4F, ZNF292

Column: pgen.1010495.s007.xlsx-Distribution_Preys-RAD51C_and_XRCC2
Genes (137): ABCB1, ACOT8, ACSF3, ADD3, ADGRE5, AKT2, ALDH3A2, AMFR, APLP1, ATAD3B, ATAD3C, ATG7, ATP2B4, AUP1, CAMK2B, CBX8, CDK5RAP1, CETN2, CLK4, COX7A2, CRTAP, DCAF7, DHX37, DPM3, DROSHA, ELMOD2, ELOVL1, EMG1, EPHA2, ERAP2, ERCC3, EXOC2, FAM169A, FASTKD5, GFM2, GNA13, GPHRA, GSK3B, HAUS5, HEATR5B, HECTD3, HEXA, HIP1R, HLA-B, HMBS, HOXD13, HPRT1, ILK, INTS4, IPO8, KDM6A, KIF14, KTI12, LRP1B, LRRC1, LUZP1, MAGT1, MEN1, METTL13, MFN2, MICOS13, MRPL21, MRPL38, MRPL41, MRPL53, MRPS16, MRPS25, MSI1, MSTO1, MT-ATP6, MT-ND1, MTA3, MTOR, MYCBP2, NDUFS8, NR2F2, NT5C2, OXA1L, PDK1, PELP1, PIGK, PIK3R4, PLXNB2, PNP, POP4, PRCP, PRKAA2, PRPF38B, PSMB1, PSME2, PTPRF, QRSL1, RAB40A, RALA, RALGAPB, RARS2, RBM19, RBM4, RDH14, REEP5, RFK, RFTN1, RINT1, RIOX2, SCD, SCUBE1, SDR39U1, SEC61A2, SETDB1, SFXN2, SLC25A17, SLC33A1, SLC39A7, SMPD4, SOAT1, SPG7, SPNS1, TAP2, TBC1D10B, TCF25, THADA, TIMM23, TMEM43, TMX2, TPP1, TRMT1, TRRAP, UBA5, UBE3C, UGDH, UTP25, VPS33A, WASHC4, WASHC5, WDR6, ZBTB5, ZFHX3

Column: pgen.1010495.s007.xlsx-Distribution_Preys-RAD51C_and_RAD51D_and_XRCC2
Genes (56): AKAP1, APBB1, ATAD2B, CASZ1, CBX2, CCNK, CDCA8, CDIPT, DDX11, DHX8, EED, ELF2, ENSA, FRYL, GTF3C2, H1-0, H2BC13, H3-3A, HNRNPA1L2, INTS1, ITPR2, KIAA1143, KIF20B, KMT2D, L3MBTL3, MCU, MED14, MELK, MRPL16, NCBP2, NSD2, PHF14, PI4KA, POM121C, RAB9A, RBBP5, RBM20, SATB1, SCN8A, SMARCA2, SMARCD1, SNRPC, SRPK2, TASOR2, TIMELESS, TRPS1, UBN2, USP36, VWA8, WRN, ZEB1, ZKSCAN4, ZNF148, ZNF362, ZNF592, ZNF608

Column: pgen.1010495.s007.xlsx-Distribution_Preys-RAD51B_and_RAD51C_and_RAD51D_and_XRCC2
Genes (97): ACTR2, AFF4, ANXA1, ARID3A, BCL11A, BCORL1, BUD31, C1orf35, CASP14, CAT, CDK13, CDK9, CDSN, CENPC, CHAF1A, CHCHD2, CHEK1, CHGB, CHMP4B, COXFA4, CSTF2, DERL1, DERL2, DOLPP1, DSC3, ECD, EHMT1, EIF6, EP400, ERH, EXOSC2, FABP5, FOXC1, FOXK2, FUBP1, H1-3, H2AX, HMGA1, INA, IRAK1, KPRP, LAMA2, LGALS7B, LSM4, LYAR, MAT2A, MECP2, MEPCE, MLH1, MPV17, MRPL47, MTO1, MTPAP, NCOA5, NCOA6, NOM1, PAXIP1, PDCD4, PGAM1, PHF2, PIGU, PKP1, PKP2, PLK1, POLA1, PPIL2, PTMA, RAB6A, RBM11, RBM7, RCL1, RRBP1, RRP15, SBNO1, SBSN, SERPINB12, SETD1A, SKIC8, SKP1, SPC24, SRSF9, SSR3, TAF6L, TELO2, TGM3, TMEM263, TPI1, TPM3, TSHZ3, WDR33, YBX3, YEATS2, ZFC3H1, ZFP91, ZNF146, ZNF512, ZNF512B

Column: pgen.1010495.s007.xlsx-Distribution_Preys-RAD51B_and_RAD51C_and_RAD51D_and_XRCC2_and_XRCC3
Genes (934): AASS, ABCB10, ABCB7, ABCD3, ABCF1, ABCF2, ACACA, ACACB, ACADSB, ACIN1, ACOT7, ACOT9, ACSL3, ACTN4, ACTR1A, ADAR, ADD1, ADNP, ADRM1, AFDN, AGPAT1, AHCTF1, AHNAK, AHSA1, AIFM1, AIMP1, AIMP2, AKAP8L, ALDH18A1, ALDOA, ALYREF, ANAPC1, ANAPC4, ANAPC7, ANP32E, ANXA2, AP2M1, AP3B1, AP3D1, AP3M1, AP3S1, API5, ARCN1, ARF1, ARF4, ARF5, ARF6, ARG1, ARHGEF2, ARID1A, ARID3B, ARL6IP4, ASCC3, ATAD1, ATAD3A, ATP1A1, ATP2A2, ATP2B1, ATP5F1C, ATP5MF-PTCD1, ATP5MG, ATP6V1H, ATRX, ATXN10, AURKB, BAG2, BAZ1A, BAZ1B, BAZ2A, BCCIP, BCLAF1, BCOR, BEX3, BLM, BLVRA, BMS1, BOD1L1, BPTF, BRCA2, BRD2, BRD4, BRIX1, BTAF1, BUB3, C11orf58, C17orf75, C1QBP, C6orf120, CAD, CAMK2D, CAND1, CANX, CBX1, CBX3, CBX5, CCAR1, CCAR2, CCNT1, CCT2, CCT3, CCT4, CCT5, CCT6A, CCT7, CCT8, CDC23, CDC5L, CDC73, CDCA2, CDK1, CDK11A, CDK12, CDK2, CDKN2AIP, CEBPZ, CENPV, CEP170, CHAF1B, CHAMP1, CHD1, CHD3, CHD4, CHD7, CHD8, CHERP, CHTF18, CIAPIN1, CIC, CKAP5, CLINT1, CLPTM1L, CMAS, CNIH4, CNN3, CNOT1, COIL, COPA, COPB1, COPG1, COPG2, COPS4, COQ8A, CORO1B, COX17, CPNE1, CPSF1, CPSF2, CPSF3, CPSF6, CPSF7, CRK, CRKL, CRNKL1, CSE1L, CSNK2A1, CSNK2A2, CSNK2B, CTBP2, CTPS1, CTR9, CTTN, CUL1, CUL4B, CUX1, CWC15, CWC22, CYFIP1, DCLK1, DCTN1, DCXR, DDOST, DDX1, DDX10, DDX18, DDX19A, DDX20, DDX21, DDX23, DDX24, DDX27, DDX39A, DDX39B, DDX3X, DDX42, DDX46, DDX47, DDX50, DDX52, DDX54, DDX56, DHCR7, DHX16, DHX29, DHX30, DHX38, DHX40, DIAPH1, DIDO1, DIMT1, DIS3, DKC1, DLAT, DLD, DNAJA3, DNAJC10, DNAJC11, DNM1L, DNM2, DNMT1, DNTTIP2, DPM1, DPY30, DRG1, DSC1, DSG1, DSP, DUT, DVL2, DYNC1H1, DYNC1LI1, DYNLL1, DYNLRB1, E2F6, ECH1, ECPAS, EDC4, EEF1A2, EEF2, EFTUD2, EIF2B3, EIF2S2, EIF2S3, EIF3A, EIF3B, EIF3C, EIF3D, EIF3E, EIF3F, EIF3G, EIF3I, EIF3L, EIF3M, EIF4A1, EIF4A3, EIF4G1, EIF5, EIF5A, ELAVL1, ELOA, ELOC, EMD, EMSY, ENO1, EPB41, EPB41L2, EPB41L3, EPPK1, EPRS1, ERLIN2, ESF1, ESYT1, ESYT2, ETF1, ETFA, EXOC4, EXOSC10, FAF2, FAM120A, FANCI, FAR1, FARSA, FASN, FBL, FEN1, FIP1L1, FLOT1, FTSJ3, FUBP3, FUS, G3BP1, GANAB, GAPDH, GART, GATAD2A, GATAD2B, GCLM, GCN1, GEMIN4, GEMIN5, GFPT1, GIGYF2, GLUD1, GLYR1, GNAS, GNL2, GNL3, GPATCH1, GRSF1, GRWD1, GSE1, GSK3A, GTF2A1, GTF2E2, GTF2F2, GTF2I, GTF3C1, GTF3C3, GTF3C4, GTF3C5, GTPBP1, GTPBP4, H2AC19, H2BC26, H3C7, H4C11, HACD3, HACL2, HAT1, HCFC1, HDAC1, HDAC2, HDGFL2, HDLBP, HEATR1, HELLS, HLCS, HMGB1, HMGN2, HMGXB4, HNRNPDL, HNRNPF, HNRNPH3, HNRNPUL1, HNRNPUL2, HP1BP3, HSD17B10, HSD17B12, HSDL2, HSP90B1, HSPA4, HSPB1, HTATSF1, HUWE1, HYOU1, IARS1, IDH3B, IGF2BP2, IGF2BP3, IK, IMMT, INTS3, INTS7, IPO11, IPO4, IPO5, IPO7, IPO9, IQGAP1, IRS4, ITPR3, JMJD1C, JPT2, JUP, KAT7, KDM1A, KDM3B, KHDRBS1, KHSRP, KIF22, KIF23, KIF2A, KIF4A, KIF5B, KIFBP, KIFC1, KMT2A, KMT2B, KNOP1, KPNA1, KPNA2, KPNA3, KPNA6, KPNB1, KRI1, LARP1, LARS1, LAS1L, LBR, LDHA, LDHB, LEMD3, LENG8, LEO1, LIG3, LIMA1, LMNA, LMNB1, LMNB2, LONP1, LPCAT1, LRRC40, LRRC41, LRWD1, LUC7L2, LUC7L3, LYZ, MACROH2A1, MAGED2, MAK16, MAP1B, MAP2K2, MAP2K3, MAP4, MAP4K4, MAPRE2, MASTL, MATR3, MBD3, MCCC1, MCCC2, MCM2, MCM3, MCM4, MCM5, MCM6, MCM7, MDN1, MED1, MFAP1, MGA, MKI67, MMS19, MON2, MORC3, MPC2, MPHOSPH10, MRE11, MRPS35, MRTO4, MSH2, MSH3, MSH6, MTA1, MTA2, MTHFD1, MTHFD1L, MTREX, MYBBP1A, MYO1B, MYO1D, MYO6, NACA, NACC1, NAMPT, NAP1L1, NASP, NAT10, NBN, NCAPH, NCBP1, NCLN, NCOR1, NDUFA10, NDUFA9, NDUFS1, NELFB, NELFE, NFIA, NIFK, NKRF, NMD3, NOC2L, NOC3L, NOC4L, NOL6, NOL9, NOLC1, NOP2, NOP56, NOP58, NPEPPS, NPM3, NSD1, NSD3, NSUN2, NT5DC2, NUBP2, NUCKS1, NUDC, NUDT21, NUFIP2, NUMA1, NUP107, NUP133, NUP153, NUP155, NUP160, NUP188, NUP205, NUP214, NUP50, NUP85, NUP93, NUP98, NVL, NXF1, OGA, OGT, OPA1, ORC2, OSBPL8, P4HA1, PA2G4, PAF1, PAICS, PAPOLA, PAXBP1, PC, PCBP1, PCBP2, PCCA, PCCB, PCID2, PCMT1, PCNA, PCNP, PDCD11, PDCD5, PDCD6, PDCD6IP, PDIA6, PDS5A, PDS5B, PFKL, PFKP, PGAM5, PHB1, PHB2, PHF6, PHF8, PHGDH, PHIP, PKM, PKN2, PLEC, PNISR, PNN, PNO1, POGZ, POLD1, POLDIP3, POLR1A, POLR1C, POLR2A, POLR2B, POLR2E, PPA1, PPAN-P2RY11, PPIA, PPIH, PPIL1, PPM1F, PPP1CA, PPP1CC, PPP1R10, PPP2R2A, PPP4C, PPP4R3A, PRDX2, PRDX3, PRDX6, PRKAG1, PRKDC, PRMT1, PRP4K, PRPF19, PRPF3, PRPF38A, PRPF4, PRPF40A, PRPF6, PRPS2, PSIP1, PSMA2, PSMC1, PSMC2, PSMC3, PSMC4, PSMC5, PSMC6, PSMD14, PSMD2, PSMD3, PSMD4, PSMD6, PSME3, PSPC1, PTBP1, PTGR3, PUF60, PURA, PWP2, PYGB, PYGL, RAB1B, RAB21, RAB5C, RACGAP1, RACK1, RAD21, RAD50, RAI1, RALY, RAN, RANBP1, RANBP2, RANBP3, RANGAP1, RARS1, RAVER1, RB1, RBBP4, RBBP6, RBBP7, RBFOX2, RBM14, RBM15, RBM17, RBM25, RBM26, RBM27, RBM28, RBM33, RBM34, RBM39, RBMX, RCC2, RFC1, RFC2, RFC3, RFX1, RHEB, RIF1, RNF2, RNPS1, RO60, RPA1, RPA3, RPF2, RPL14, RPL18A, RPL22, RPL24, RPL26, RPL27A, RPL28, RPL29, RPL32, RPL34, RPL35A, RPL36A, RPL36AL, RPL37, RPL37A, RPL7L1, RPN1, RPN2, RPRD1B, RPRD2, RPS12, RPS13, RPS15, RPS23, RPS24, RPS27, RPS27A, RPS27L, RPS7, RPSA, RPTOR, RRP12, RRP1B, RRS1, RSL1D1, RTCB, RTF1, RTN4, RTRAF, RUVBL1, SAE1, SAFB, SALL2, SAMHD1, SAP18, SAP30BP, SART1, SART3, SCFD1, SCML2, SEC16A, SEC24C, SEC61A1, SEC63, SEMA3G, SENP3, SERBP1, SERPINH1, SET, SF1, SF3A1, SF3A2, SF3A3, SF3B2, SF3B4, SF3B5, SF3B6, SFXN1, SIN3A, SIN3B, SKIC2, SLC16A1, SLC1A5, SLC25A1, SLC25A10, SLC25A11, SLC25A13, SLC25A22, SLC25A3, SLC25A4, SLU7, SMARCA1, SMARCA4, SMARCA5, SMARCB1, SMARCC2, SMARCD2, SMARCE1, SMC1A, SMC2, SMC3, SMC4, SMCHD1, SMN2, SND1, SNRNP200, SNRNP40, SNRPA, SNRPA1, SNRPB2, SNRPF, SNRPG, SNU13, SNW1, SNX2, SON, SPEN, SREK1, SRP14, SRP68, SRP9, SRPK1, SRPRA, SRPRB, SRRM1, SRRM2, SRRT, SRSF1, SRSF10, SRSF11, SRSF2, SRSF3, SRSF4, SRSF6, SRSF7, SSB, SSR4, SSRP1, STAG2, STAT1, STAT3, STAU1, STEEP1, STMN1, STOML2, STRAP, STT3A, SUB1, SUCLA2, SUDS3, SUGP1, SUGP2, SULT1A1, SUPT16H, SUPT5H, SUPT6H, SURF4, TAF15, TAGLN2, TARDBP, TASOR, TBL3, TCERG1, TCF20, TCOF1, TCP1, TECR, TEX10, TFAP2A, TFIP11, THOC2, TIMM23B, TIMM44, TIMM50, TIPRL, TK1, TKT, TLE3, TLN1, TMED10, TMEM165, TMEM33, TMPO, TMTC3, TNPO3, TOE1, TOMM22, TOP2A, TOP2B, TOR1AIP2, TOX4, TP53, TP53BP1, TPR, TPX2, TRA2A, TRA2B, TRAP1, TRIM25, TRIM33, TRIP12, TRIP13, TRIR, TRMT10C, TRMT1L, TSFM, TTI1, TUBG1, TUBGCP2, TUFM, TXNL1, U2AF1, U2AF2, U2SURP, UBE2N, UBE2O, UBLCP1, UBR4, UBR5, UNC45A, UQCRC2, UQCRFS1, USP48, USP7, USP9X, UTP14A, UTP15, UTP18, UTP20, UTP4, UTP6, VARS1, VCP, VCPIP1, VDAC1, VDAC2, VDAC3, VIRMA, VMP1, VPS52, VRK1, WAPL, WARS1, WBP11, WDHD1, WDR12, WDR18, WDR3, WDR36, WDR43, WDR70, WDR82, WIZ, WRNIP1, XAB2, XDH, XIAP, XPO1, XPO5, XPOT, XRN2, YARS1, YBX1, YLPM1, YTHDC2, YTHDF1, YWHAB, YWHAE, YWHAZ, YY1, ZBTB33, ZBTB9, ZC3H11A, ZC3H14, ZC3H18, ZC3H4, ZC3HAV1, ZC3HC1, ZDBF2, ZFR, ZHX3, ZMYM2, ZMYM4, ZMYND8, ZNF280C, ZNF281, ZNF318, ZNF326, ZNF384, ZNF451, ZNF609, ZNF622, ZNF638, ZNF687, ZRANB2

Column: pgen.1010495.s007.xlsx-Distribution_Preys-RAD51B_and_RAD51C
Genes (43): AKAP12, ANGEL2, CLTA, COX5A, CTNNA1, DHX35, DIABLO, ELOB, EMC2, EMC7, ENY2, ERP29, FBN3, GATD3, GLOD4, GNAI1, H2AC6, IRF2BP2, KMT2C, KTN1, LRPAP1, MAZ, MIER1, MTDH, NDUFA5, NDUFA8, NDUFB10, NR2C1, PIAS4, PPIF, PRPS1L1, RBM3, RCOR1, S100A14, SDF2, SEC61B, SGTA, SOD1, TFAM, TOPBP1, WTAP, XRCC2, ZNF780A

Column: pgen.1010495.s007.xlsx-Distribution_Preys-RAD51B_and_RAD51D
Genes (26): ACTL6A, AGTPBP1, ALDH1B1, BRD3, CALML3, CCDC12, CWC27, DPF2, DR1, IWS1, NBEA, NHP2, NME2, NUDT5, PCYT1A, RAD18, RNF20, S100A9, SGF29, SMR3B, THOC3, TPGS1, TPM1, USP19, WWOX, ZNF629

Column: pgen.1010495.s007.xlsx-Distribution_Preys-RAD51B_and_RAD51C_and_RAD51D
Genes (60): AKAP8, ANAPC5, ARID4B, AZGP1, BAP1, BCAS2, BRCA1, BRIP1, BRMS1L, CALML5, CD2BP2, CDC16, CDC27, DDX31, DGCR8, EBNA1BP2, ESS2, EXOSC6, GTF2F1, HASPIN, HMG20A, IGBP1, ISY1, LARP7, LGALS3BP, LIN54, MAP7D3, MSANTD2, MUCL1, NCBP3, NELFA, NOL7, PCF11, PHRF1, PPIL3, PRCC, PRH1, PSME3IP1, PYM1, RPP30, RRP9, S100A8, SALL1, SARNP, SFN, SMARCAD1, SRFBP1, SRSF5, SUPT7L, TADA3, TAF1, TAF10, TAF5L, TAF6, TAF7, UBTF, URB1, ZBTB10, ZG16B, ZMYM1

Column: pgen.1010495.s007.xlsx-Distribution_Preys-RAD51B_and_RAD51C_and_RAD51D_and_XRCC3
Genes (57): ACOT2, ADAM7, ATAD5, C1orf52, CACTIN, CASP8AP2, CFDP1, CTCF, DDB1, DLL4, DNAJA1, DNAJC8, DVL3, ELAC2, EXOSC7, EXOSC9, FAM50A, HEXIM1, KPNA4, KRR1, MBD2, MRTFB, NOL8, NOPCHAP1, NSFL1C, PALB2, PDAP1, PHAX, PHC3, PHF3, PMS1, POLR3A, PPHLN1, PPIL4, PPM1G, PPP1R2, PPP4R2, PPP6C, PQBP1, PRRC2A, QSER1, RNF113A, RPS29, RSRC2, SCAF11, SETD2, SFSWAP, SLX9, SNRPD2, SURF6, TAF9B, TSNAX, UBAP2L, YJU2, ZBTB21, ZCCHC8, ZNF711

Column: pgen.1010495.s007.xlsx-Distribution_Preys-RAD51B_and_RAD51C_and_XRCC3
Genes (23): ADSL, AIP, ATP5MK, CFL2, COMMD4, COPS8, CTBP1, CUL4A, ETFB, FH, IARS2, NAP1L4, NCAPD3, NEFL, POLR1B, PRKAR1A, RFC4, STK4, TARS2, TPP2, TWF2, UGGT1, VPS33B

Column: pgen.1010495.s007.xlsx-Distribution_Preys-RAD51B_and_RAD51C_and_XRCC2_and_XRCC3
Genes (281): AAR2, AARS1, AASDHPPT, ABCE1, ACAT1, ACLY, ACO2, ACP1, AFG3L2, AGFG1, AGPS, AHCY, AK1, AK2, AKT1, ALDH4A1, ANXA11, ANXA4, ANXA5, ANXA6, ANXA7, AP1B1, AP2B1, APEX1, ARAF, ARFGAP1, ARHGDIA, ARL6IP5, ASNS, ASPH, ATIC, ATP1B3, ATP5PB, ATP5PO, ATP6V1B2, BLVRB, BTF3, BYSL, CACYBP, CALR, CAP1, CCDC47, CDC37, CDC42, CDK4, CHTOP, CKAP4, CKB, CLIC1, CLPP, CMPK1, CNDP2, COASY, COLGALT1, COPE, COPS2, COPS3, COPZ1, CS, CSDE1, CSK, CSNK1E, CSRP2, CTNNB1, CTNNBL1, CYB5R3, DARS2, DBNL, DCP1A, DDX6, DHFR, DPYSL2, DRG2, DYNC1I2, DYNC1LI2, DYNLT1, EDC3, EGLN1, EIF2AK2, EIF4A2, EIF4E, EIF4G2, EIF4H, EIF5B, EMC1, EMC3, ENAH, ERLIN1, EZR, FARSB, FASTKD4, FDPS, FHL1, FKBP4, FLII, FLNB, FLOT2, FXR1, FXR2, G6PD, GDI2, GFM1, GLS, GMPPA, GMPS, GNAI3, GPI, GPS1, GSTK1, GYS1, H2AZ1, HADH, HADHA, HADHB, HAX1, HDHD5, HK1, HSD17B4, HSPA14, HSPA4L, HSPH1, IDH2, INF2, IQGAP2, ISOC2, JPT1, KCMF1, KIF2C, LAMC1, LARS2, LMAN1, LRPPRC, LTV1, MACF1, MAGOH, MAP2K1, MAPRE1, MCMBP, MRPL24, MRPS22, MRPS34, MSN, MT-CO2, NAA10, NAA15, NARS1, NCAPD2, NDRG1, NIP7, NIPSNAP1, NNT, NSF, NUDT19, NUP210, OAT, OGDH, OLA1, ORC3, OTUB1, OXCT1, PAK4, PAPSS2, PDIA3, PDIA4, PDK3, PEG10, PELO, PFAS, PFDN2, PFN1, PFN2, PGD, PLOD1, PLS3, PMPCA, PMPCB, PNKP, POLR2H, PPIB, PPP2R1A, PRKAR2B, PRKCD, PRUNE1, PSMA1, PSMA4, PSMD1, PSMD11, PSMD12, PSMD13, PSMD7, PSMD8, PTBP2, PTCD3, PTGES3, PTPN11, PTRH2, PURB, PUS1, PYCR2, RAB10, RAB14, RAB1A, RAB2A, RAB5B, RAB7A, RAB8A, RBM12, RBM12B, RCC1, RDH11, RECQL, RHOA, RHOT2, RPL35, RPS10, SACM1L, SAR1A, SCAMP3, SCO2, SEC22B, SEC23A, SEC23B, SEC23IP, SEPTIN2, SEPTIN7, SEPTIN9, SKIC3, SLK, SNX6, SP1, SPTBN2, SRP72, SSBP1, STIP1, SUCLG1, SUCLG2, TALDO1, TAMM41, TARS1, TBCB, TBCE, TFRC, TIGAR, TMEM209, TNIK, TNPO1, TOMM40, TOR1AIP1, TP53RK, TSLIG3A, TSLIG3B, TSR1, TTK, TTLL12, TWF1, TXNDC5, TYMS, UBA1, UBA2, UBE2S, UCHL1, UCK2, UFM1, UGP2, UHRF1, UMPS, UQCRC1, USO1, USP11, USP14, USP39, VBP1, VPS35, XPO7, XRCC1, YTHDF2, YWHAG, YWHAQ, ZNF598, ZW10, ZYX

Column: pgen.1010495.s007.xlsx-Distribution_Preys-RAD51C_and_XRCC2_and_XRCC3
Genes (162): AARS2, ACAD9, AFG2A, AGK, AHCYL2, AP1G1, AP1M1, AP1S1, AP2A1, AP2A2, ATG9A, ATP1A3, ATP6AP2, ATXN2, BABAM2, CACNA1D, CDS2, CHORDC1, CLPB, CLPTM1, CNOT10, CNOT11, CNOT2, CNOT3, CORO7, COX15, CSTF3, CUL2, CUL3, CUL5, CYP51A1, DCPH1, DMAP1, DNAAF5, DNAJC21, DSTN, DUS3L, EBP, EEF1E1, EHD4, EIF1AY, EIF2B4, EIF2D, EIF4E2, ELP3, FANCD2, FARP1, FASTKD2, FDXR, FLAD1, FMR1, GALK1, GATB, GBF1, GK, GLMN, GNA11, GNAI2, GNB4, GOLPH3, HECTD1, HNRNPLL, INTS2, IRF2BP1, ITPA, LARP4, LIG1, LMF2, LRBA, MAP2K7, MARK3, MBOAT7, MPDU1, MRPL13, MRPL22, MRPL28, MRPL37, MRPL39, MRPL45, MRPL48, MRPS14, MRPS2, MRPS30, MSMO1, MTX1, NAA25, NAA50, NBAS, NCKAP1, NEK9, NISCH, NSDHL, NTMT1, NUDT2, ORC5, OSBPL9, OSGEP, OXSR1, P3H1, PATL1, PDHA1, PFKM, PHF5A, PKN1, PLCE1, PLPBP, PPME1, PRKACA, PRKCA, PRKRA, PTBP3, PUM1, PUM3, RAB11B, RAB2B, RAB3GAP2, RAP1B, RFC5, RFX5, RING1, RNF40, RPAP1, RPS17, RPS6KA3, RRAS2, RSU1, SCCPDH, SCRIB, SCYL2, SEC11A, SELENOO, SLC27A2, SLC27A3, SLC7A5, SLIT2, SMAD4, SNTB2, SPCS3, SRM, STT3B, STXBP2, STXBP3, TAP1, TBL2, TMED2, TMEM41B, TMT1A, TOR1A, UAP1, UFL1, UPF1, UQCR10, USP10, USP24, VAC14, VPS26A, VPS45, WNK1, YES1, YIF1B, YIPF5, YTHDF3

Column: pgen.1010495.s007.xlsx-Distribution_Preys-RAD51C_and_XRCC3
Genes (45): ACBD3, ALG5, AMER1, ATP6V1C1, CARS1, CASP8, CTPS2, DAP3, DDX49, DHX57, DNAJA2, DST, EFL1, ENOPH1, ERBIN, ERGIC3, FIRRM, GABPA, GNPAT, HBS1L, HEATR3, LCLAT1, MAIP1, MKRN2, NFS1, NIPSNAP2, NPAT, OCRL, PALD1, PDHX, PIP4K2C, PREP, PRORP, PTPMT1, PTPN1, RAB12, SEH1L, SLFN11, SP3, SUPT4H1, TUBGCP4, UBE2D3, UBE2Z, UBXN6, VPS26B

Column: pgen.1010495.s007.xlsx-Distribution_Preys-RAD51B_and_XRCC2_and_XRCC3
Genes (50): AK6, APRT, ARL8B, CC2D1A, CLIC4, CRYZ, DNAJC7, ECI2, FKBP8, FSCN1, GIT2, GSPT1, GXYLT1, H2BC5, HDGF, HIGD1A, HSPA2, IMP3, JAGN1, LAGE3, LTA4H, MACROH2A2, MRPL14, MTCH2, NXN, PAK2, PDXDC1, PICALM, PLOD2, PLS1, POGLUT3, PPP2R5D, PPP5C, PRKAA1, PRRC2C, QRICH1, RBM14-RBM4, RNASEH2B, RNASEH2C, RNPEP, RPS21, SLC4A7, ST13, STUB1, SUMO2, TBC1D15, TRABD, UBE2M, UCHL5, VTA1

Column: pgen.1010495.s007.xlsx-Distribution_Preys-RAD51B_and_XRCC2
Genes (60): ACADM, ACTN1, ADAM10, ALDH7A1, ANKHD1-EIF4EBP3, ARHGAP17, CAPNS1, CDKN2A, CHCHD3, CNOT7, COX4I1, CPNE3, CTNND1, CYRIB, DDAH1, DEK, DES, DFFB, ECHS1, ERAL1, FAHD1, FAM111B, GCDH, GPT2, GPX1, GRPEL1, IGFN1, IMPDH2, JUN, MICU2, MOCS3, MRPL4, MTHFD2, MTX2, MYO5A, NAPA, NGDN, NTPCR, NUP35, PARG, PFDN5, POF1B, PRAF2, RNH1, SCO1, SH3GL2, SLC35F1, SLC38A2, SLC39A14, SLC3A2, SNX9, SSR1, STK11IP, SUMF2, TERF2, TMED9, TPM4, TRMT112, UBXN1, YBEY

Column: pgen.1010495.s007.xlsx-Distribution_Preys-RAD51B_and_RAD51D_and_XRCC2
Genes (5): ARID2, CHMP5, CKAP2, NSA2, TAF4

Column: pgen.1010495.s007.xlsx-Distribution_Preys-RAD51B_and_RAD51D_and_XRCC2_and_XRCC3
Genes (8): ATXN2L, BABAM1, CYFIP2, MNX1, MRI1, PCM1, RAD51C, RBM22

Column: pgen.1010495.s007.xlsx-Distribution_Preys-XRCC2_and_XRCC3
Genes (79): ADPRS, AFG2B, ANKFY1, ANKRD28, APPL1, ARMC6, ATP13A1, AURKAIP1, AUTS2, CAND2, COL6A5, DNAH14, DOCK7, EYA3, FARP2, FBRSL1, FBXO17, FBXO7, FYN, G3BP2, GAPVD1, GLRX3, GORASP2, GPR180, HDAC6, HPF1, ICMT, ILKAP, INTS14, MAD2L1, MAP1S, MAPK14, MBD1, MLLT11, MOB1A, MRPL10, MRPL3, MRPS9, MTCH1, NME1, NR3C1, NUDT4, ORC4, PANK4, PAPSS1, PCK2, PDCD2L, PIK3C3, PITPNB, PLCG1, PON2, PPFIA1, PPIP5K2, PPP1R7, PRKAB1, PRMT6, RAB34, RHOG, RPS6KB1, RRP8, RTL8C, SHPK, SLC25A12, SMC5, SMG9, SNX4, SORL1, SUMO1, TBC1D4, TBC1D9B, TBCD, TGFBI, TJP2, TNRC6B, TRAFD1, TRNT1, UBE2E3, VANGL1, WDR62
